Gene lists read by software from the paper's tables and supplementary files (Rummagene). Names were converted to human gene symbols, whatever the organism studied; row order is not kept.

Genes (5): TOP2A, FRMPD2, SEC61A1, BANF1, TBC1D4
Column: jpm-12-01408.nxml--Unnamed_0
Caption: returned closer to control levels after a more severe dysregulation are marked with asterisks (**Table 1**)  Sites of succinylation (SuccK) and malonylation (MalK) deregulated by MK-801 (dizocilpine; 4 h) and attenuated by haloperidol, chlorpromazine, and quetiapine (co-exposure, 4 additional hours). Attenuation was classified by a return to under ±10%, ±25%, and ±50% of control levels after dysregulation past that threshold. Proteins marked with asterisks exhibited sites that were dysregulated past one (*) or two (**) additional thresholds before attenuation. All genes are represented by their UniProt gene name10–25%HSPD1 *BCLAF1DDX49DDX5DYNC1H1FIP1L1HSPA7NEFMNUP62RPS10TUBBPOLDIP3 *BUD31COPAEMG1HNRNPUMYL6SLC3A2SPIN3

Genes (5): MAPRE1, RPF2, ABCE1, HSP90B1, DDX21
Column: jpm-12-01408.nxml--Quetiapine

Genes (12): PKM, ITGB1, NACA, CPT2, SLIRP, PHGDH, PCNA, LDHC, HSPA4, TOP1, MYH13, LRPPRC
Column: jpm-12-01408.nxml--Unnamed_5

Genes (16): RPS10, COPA, NEFM, EMG1, SLC3A2, TUBB, DYNC1H1, DDX5, FIP1L1, HNRNPU, BUD31, DDX49, SPIN3, BCLAF1, MYL6, NUP62
Column: jpm-12-01408.nxml--Unnamed_8

Paper: PMC9500613
